Paper: PMC11197942
Gene lists read by software from the paper's tables and supplementary files (Rummagene). Names were converted to human gene symbols, whatever the organism studied; row order is not kept.

Column: nihms-2001971.nxml-Table_3-ID
Genes (9): C12orf57, C2, C3, C4A, C5, C6, C7, C9, SUPT20H
